Paper: PMC12191708
Source: Rummagene, which extracts columns of genes from supplementary tables. Genes are given as human symbols even where the study used another organism, and not in the table's order.

Column: cimb-47-00461.nxml-Table_1-Nearby_Gene
Genes (13): ALDH2, APOA5, CBLN2, CHODL, CHST11, DYNC1I2, EGF, FOXF2, HDAC9, IRS1, KSR2, LYST, MRLN
